Source: Rummagene, which extracts columns of genes from supplementary tables. Genes are given as human symbols even where the study used another organism, and not in the table's order.

Genes (631): NPTX2 NPAS3 NT5C2 CLSTN1 SLC25A10 CYB561D2 DTNA DDIT4 SLC8B1 KCNK7 ERN1 ATP6V1A MPV17 PNN MTNR1A TMEM132A EDNRB INPP4A BCKDHA MORN4 TP53I11 SLC11A2 DGKE IL5RA VWF VPS26C MASP2 APRT TPP1 FAHD2A TRIO CAPN1 TMEM120B SERPING1 CTSH MASTL KIF20B IL1RAP STAT6 IL1RAPL2 GUCA1C TNFAIP3 SPNS2 LONRF1 RGS19 NECAB1 MINDY4 TOP1MT SCO2 NDUFA6 DZANK1 SPATA46 NADK PGPEP1 KIF5B SFRP1 CDK8 AP4M1 ECEL1 SMAD4 CMTM3 PLPBP TRADD TMEM200C CYB5B NF1 ISYNA1 CYGB LNPK MAP2K6 DENND5B CNTD1 USP12 H3-5 GMPPB ANP32E KCNC4 SNX18 TBC1D14 CCNB3 ZNF302 KLF6 SGTB NCAN INPP1 ABCA1 EPHB6 RNF152 CALCOCO2 ZNF367 SSBP2 HYPK SDK2 PGF MICU2 GALK2 RFX5 COL17A1 MED28 EVI5L ID4 DNAAF4 SLC2A1 NKAIN4 CDK2AP2 KCNN2 PHF21B KCNN1 STRBP PCSK5 COPS3 BRI3 VIM SYN3 RPS27 ULK3 RRAGC TLNRD1 ESYT3 LRRC8D MTG1 KAT2A COG3 RAB24 GRN RGS4 SGCD PTDSS1 ID1 SRBD1 TMEM165 RFC5 B3GLCT MZT2B RHPN2 ZNF469 AFF2 GOLM1 SLC29A4 TMEM14C E2F4 ARHGEF10L PMVK OSBPL7 RIMS4 GRIP2 SMURF1 STAG1 DMRT1 MDM4 PDE1B NKAIN1 STXBP3 PSME3IP1 MOB1A SUCLG2 FST NUP42 PSEN1 GALNT7 SLC17A6 SNCA C9orf85 DGKK ABCA12 WSCD1 ETV3 ATP6V1H ST6GALNAC4 NHLRC3 TRPC7 CIMAP2 PIN1 KIAA0319L P2RX4 TAFA2 FOXI3 CCDC170 NBEAL2 SLC36A4 ATL1 FAF2 GPAM HMGA2 TMPPE RAP1B TAF10 RNF151 FAM163B HNMT RALA CCDC169 ASIC1 PLEKHF2 HEY2 DNAJC5 TMEM161B NOG CDH7 SLC35F3 SLC2A14 SBSPON IL17RA AMPD2 TAGLN2 SLC7A9 PNRC1 TDRKH CTXN1 RMP24 SCN8A MOGS LHFPL5 MIEF1 NCOA1 TJP3 CMTR1 PSAP UBAC1 MIMS1 APC DENND11 CBARP BTBD6 SLC8A3 TRABD2B PKNOX1 CALB2 GPR183 FAR2 SH2D4A ITPR3 RIDA SMPD1 SPTSSB RBMXL3 SLC24A5 INKA2 TVP23A CKB LDAH MAP1B LHFPL3 TRPM2 DPY19L1 GPR137C OSTM1 CCNE1 PHF2 ENC1 SLC25A1 SHISAL1 ABCB8 RAPGEF3 MRTO4 CPS1 AKAP11 IMMP1L FGR RAI1 ABCB10 RNF145 RASGRP3 PTPRQ CCNF MRS2 OVOL3 ALPL ZC3H4 CILK1 ATP1B4 PDCD7 SKAP1 DYNC1H1 APH1A EPB41L5 RAI14 P4HA2 TMEM168 CROT NECTIN1 FIGNL2 UNC13A NGFR PMAIP1 HPS1 EPN2 KCNA3 MIF4GD RNASET2 ZDHHC2 LRRC1 PCGF5 GM2A WWC3 ZNF71 NXPH1 HHIP HSBP1 PCYOX1 DACH1 SDC3 ATP13A2 CHP1 DNMT1 SGSM3 SCUBE3 DLD ERLIN2 TMPRSS15 PLAAT1 RAB32 DPH6 TRIM71 EIF6 DNPEP RAB22A CDC42EP4 PAFAH2 SKIC2 HDDC2 SYNE3 SUZ12 ANGPTL4 SUOX HACL2 FIBIN PISD GGT5 SAMD4A SLC43A2 PBXIP1 WWC2 TMEM9 KCTD15 ANKRD13D SIKE1 NUAK1 CNGA4 HES5 DKK2 APELA DNAH17 MEX3A NAXE NACAD MCMDC2 CTSB CENPQ ITGA9 CARNS1 RAPGEF4 LEF1 COL9A2 PELI3 PLEKHH2 LRRC31 CFAP92 LDB2 UBE3D ADAM8 TMEM267 NPTX1 CRB2 PROC LRRC27 PEF1 REXO4 RNF13 POLD2 FAM120B NEK6 SEPTIN9 SPATA20 C1R CHM RPS13 PLEKHA8 SEMA4B AKR1A1 RTKN CRHR2 NRG4 ARF6 RBM18 FOXG1 SASS6 SLC35G1 MMP11 TAP1 SORBS1 ALG3 MIGA1 HIP1 IQGAP2 KCTD5 ZNF395 COX7A2 MITD1 HEXB CCDC141 CHTOP POLE4 COL16A1 MFSD6 SLC16A7 ALG6 BAHCC1 DNAJC28 GGH SUSD1 ECHS1 DBNL PCDH8 PRKCQ INSYN2A BCAN CEMIP2 CLSPN ATXN7L2 RUMY1 IRF9 SEMA3D PHLDB1 SKA3 VAMP2 NFASC CDYL PTBP2 NUDT5 SYDE1 DCP2 TSNARE1 WFIKKN2 AHDC1 NFKBIA TMEFF1 RAPSN STOML1 HESX1 SYT11 ID3 ITPR1 ZNRF2 PLP1 RETSAT RAB34 RNF14 PALM UNC119 SQSTM1 DNAJC15 TEAD3 CLGN TMEM186 MYO1A SSH3 MRI1 PEBP1 IGFBP2 SNTG2 SMYD5 MACROD2 HMG20A DGUOK CRIPT MAP3K19 TUBB4B ARAP2 CPNE1 CX3CL1 SPTBN5 CLDN15 TNS1 CENPW NEU2 TULP4 RNMT PLA2G12A TOMM7 P2RX3 KCNG1 RPP40 SECISBP2L LAMTOR3 YAP1 PIK3CA YPEL5 ZDHHC9 BICD2 BRICD5 HLA-DMA CACNB4 TLE5 LIFR BMP7 AEBP1 MFGE8 RASA4B VANGL1 ROMO1 NFIA WASHC4 IDH2 RADIL EFR3A SYT2 BASP1 DPY19L3 TGFA ALDH6A1 ENOX1 GSN GLUD2 PSMC3IP SMDT1 PFDN4 ETS1 DUSP1 AAAS TMEM67 KCNJ8 SPTBN1 ATP2B2 PLCXD2 REEP2 PITX2 PLBD2 RFLNB EGR1 BIVM TRAPPC4 HAT1 PML TESC CRELD1 SACK1F RANBP1 COL1A2 TMEM147 SPDYA RSAD1 PLCL1 SALL1 RTN4 IRF1 SIK3 BOLA3 WEE2 ACER3 XK SRPRA GATA5 USF1 EMG1 TMX4 SRP19 HIGD2A MLLT1 PHKB GNG2 NID1 PKIA SGCG CIB1 RBPMS SRP14 CALCA RCC2 SLC38A11 H2AZ2 TRAF6 SLC25A36 GADD45GIP1 WWOX RNF141 NUP210 BLM UPF2 SLC39A3 GTPBP1 FAM161A NPC2 PCDHGC3 PGRMC1 ZP3 GLCCI1 CFI PFKFB1 FBN3 ALDH1A3 ZBBX LEO1 LASP1 STAT2 DMXL1 PARP6 SCAMP1 SPRYD3 TNFRSF19 NELFCD BBOX1 ISCA1 AGK SYCP3 ATP8B2 CD226 SORT1 PCK2 NDUFS4 SNW1 TRAPPC9 PTPN4 LRRTM1 ELAVL4 DHRS12 PBLD MXD3 RPL18A AMT GSKIP ATG5 GALT ARG2 PTPN9 ALK TMEM59 HIBCH MYBL2 NEK5 GATM
Column: mmc10.xlsx-Table_S9-Symbol

Genes (2007): CPT1A KPNA7 CHRM2 EPHB3 DENND11 RAB1B BCAS2 ST6GALNAC2 NCKAP1L NCBP3 RPL19 WDR53 SLC25A15 EIF1 SSTR4 PRORP PTPN14 GPAM MRAP2 ARFGEF3 SLC5A3 MAGI1 NID1 EIF3G GAP43 TENT2 UBB AGO2 GNA12 MKRN3 IL15 ASB9 TULP4 CCDC9B SUCLA2 FKBP10 GRIN1 SIX5 AMT TET3 VCPKMT MED9 VWA3B NR6A1 ADGRB2 CPLX1 BUD31 SYT16 SEC22B HYPK NR3C2 SLC40A1 F2R TUB SPARC ALYREF ULK1 BCL11B GNAS CD248 PSMA4 NAP1L1 ACO1 ADAM12 ENO2 EEF1G PIP5K1C SLC39A10 ACTR1A TRAPPC12 LDAF1 CDC42EP3 TAF7 PRDM6 LRRC8C NEB SPACA9 CNOT8 TMED7 PYROXD1 TMED2 FDFT1 TMEM237 SSR3 NDST2 POLB EIF2AK3 ADM2 USP3 LPP FBXL22 ALKBH1 TRIM25 PPM1A PFKFB4 HLA-DMA IPO11 RUNDC3A HNRNPDL ATOSA TAF1D DRAXIN GRHL3 TM6SF2 SFSWAP SEC24C EPB41L5 KLHL10 ARRDC3 MT-ND6 FOXP4 OPN5 PTN SF3B5 SLC5A1 COL4A2 LRRC15 DYNLL2 AIG1 ZNF830 TERT C2CD2 TMCC1 GP1BB RPL15 RBX1 INO80B FOXO6 SLC7A2 SPATA6 KIAA0232 EXOSC9 RNF126 SNRK IGFBP2 TLL2 SPDYA OSBPL5 FADS6 RPL9 ZNF804A PKP4 R3HCC1L RPS3A PABPC4 CADPS2 PLPP1 ACAT1 SLC25A24 RPL5 TATDN3 TFAP2A EPS8 ZFPM1 SELENOS TSC22D1 NAV3 POU3F1 SMCO4 CDH6 FYN EIF5B INO80C KCNH7 HSPA5 SLC5A9 RPS17 EIF2B4 RASSF8 WNT11 COQ9 NSUN2 MYO9B ENTPD3 YARS1 SPHKAP PYCR1 SPATA17 ING5 UNC5A ACP2 PSMA3 TNR CDH13 LOX TPD52 SLC1A2 PSMD4 PRDX4 EBAG9 NDUFB6 SEPTIN11 PHYHIPL GSG1L2 ADAMTS18 RPL27A THSD1 CRELD1 E2F7 COTL1 PRPS2 PLA2G7 MAP2 ASIC2 CDA DDA1 MECOM TRAF5 LRP4 AUP1 C1orf198 AK2 RUBCNL CENPN H2AX UCHL3 MIF ABHD8 MPPED2 PBX3 CA2 XBP1 ZFHX3 CHMP4C TCEA3 SRSF10 SERF2 SERPING1 ABHD6 PNO1 MED10 STC1 ADSL ALDH7A1 ACVR1B GSTT1 PGP FRMPD3 AGK CEP162 AHDC1 GGNBP2 AFMID FAM3B VPS13D ZBTB39 PPP1R8 STK17B FHAD1 WNK2 CAMSAP2 GAN PSMC6 CLDN2 PDXDC1 SNX33 RPL21 TNFRSF21 SRCIN1 MT-ATP8 KIAA1755 NPY2R LIN28A B3GALNT2 RB1CC1 OLFML2A DENR CDV3 PLCL1 MARK3 SCN3B P3H1 TRAPPC8 SP1 PTPRA RPP14 GTF2B C5 NDUFAF8 SNRNP200 SKAP2 HPD EVI5 PPA1 GPR50 TTC29 ERLEC1 PDIA6 DENND5B MANF EML6 SDF4 TPM2 SDF2 SPAG17 TIGAR CDH20 PHLDB2 TLN2 CPLANE1 SPCS3 TRIM37 DPP6 ENTPD2 PSME3IP1 ELMOD2 DMRTA2 SORL1 FNDC3A SGMS2 RPL8 NEMF GUCA1C EXOC6 KDM7A DISP3 RPL36 SULF1 WDR17 TLE4 ECPAS UCHL1 NANP SRPRB RPL14 MFAP1 CADM1 EPS8L2 RABGEF1 DCLRE1B TIPE3 MADCAM1 TMPRSS15 FAF2 GPX1 PIEZO2 AP5M1 PARP8 CNP EFEMP1 IL1R2 SLC4A1 ANXA5 GLRX2 FKBP11 FIBIN DUS2 ANKRD24 LRP8 PREX1 RPLP0 UCK1 DUSP1 TNRC6C BRSK1 AGAP3 PPIP5K1 HTR1E TENM4 PACRGL MRPL14 MEAF6 AMY2A LSAMP NDUFB5 RGS12 ARHGAP6 MRPL38 ZNF521 ARFIP2 RPRM LUC7L SDF2L1 CAPZA2 AK9 CBLN2 TIAM1 GINM1 BHLHE41 CIPC C10orf88 CRACR2A TEX14 POLA1 PIGO UTP18 GAB2 RPS2 ZNF516 DYNC2H1 SEPTIN5 HFM1 ATP5F1C SPRY2 RFNG EOMES FBXO30 LRRC42 PNN NDE1 CDC34 GCGR SYT14 TMEM86A LIPT1 SLC24A2 DNAH3 SFXN5 ACACB FAM237A RGS9 YIPF5 EBF1 HSP90B1 FGFR4 GTF2E2 WEE1 BEAN1 SLC44A5 ITM2C PIM1 CASC3 SPATA46 FAM43B KDELR3 TUBB2B SCRN1 NIPAL2 SPP1 MFAP2 APOO MAEL FRMD5 HNMT EIF4A2 ITPR2 PTGR1 RPL23 ATP5PB KANK1 DYRK3 SPEN RPL17 ECHS1 TENT5C HSPA13 TSPEAR SOX13 GAB3 DNAJC25 ZIC1 HIGD1C FZD7 TEX2 SLC38A11 SEC61B LRIG1 POMT2 POLDIP2 EPHA2 RAB11FIP4 YEATS2 NSUN4 TRANK1 SBNO2 IRX1 ZNF646 MYH11 STC2 RPL29 RASGRP3 EEF1B2 DNAJB11 PTK2B TRIL NPHP1 DDX24 SGK1 NARS1 NLRC3 HHIPL2 RPS23 PLA2G4F NT5M U2AF1 PAK3 PPP1R9A EFTUD2 TSPAN18 MINAR1 UBN2 KCNAB2 LRRK1 TECRL TUBA1A CHST7 VSTM5 FAM171B PPIL4 ATP6AP1 MXRA7 L3HYPDH TMCO1 TMEFF1 SESN2 NGFR ADAMTS9 MEX3B KLF8 KPNA3 SQLE EDEM2 VGLL2 MT-CYB FAT3 ITGA1 CNTD1 AP2B1 DPYS PFKP PTPRG ARFGAP3 C1GALT1 NMRK2 ACAT2 LIG4 VTN CTSB OAZ1 PPP2R2B MOB2 CERS2 BYSL SHC2 CNEP1R1 GPX4 HM13 BST1 CCDC47 LMAN1L FAT4 MT-ND1 ATP6V1G1 TTC32 MIER1 ETS1 COG1 GABRP ACCSL SDK2 DYSF KIF24 RPS21 GLRB CTSH ATP5IF1 ENOX1 CD38 DHRS7 RPL24 COL19A1 PIGG SFRP1 MAD1L1 EIF3M CNOT10 XPC CEP19 TINAGL1 NDFIP2 TRAPPC5 SEMA5B RRM2 AK5 CD44 SI PHF21B GNB5 THSD7A INKA2 TSEN15 DRC1 ST3GAL5 BBS9 DMC1 MT-CO3 CSMD1 GUCA2B SLC36A1 CMIP SPEG FAM91A1 PPTC7 SNRPA1 RNF130 MRPS17 FUT7 TTC27 LGMN RRS1 OPCML TRAF3 NSG2 INSIG1 ITIH2 KMT2E GDAP1 ROBO3 ELOF1 VPS54 KLHDC8B METRN SNTB1 FBXL4 GFOD2 ZNF407 RHBDL3 MEF2B PPARGC1B MINDY4B EGLN3 MGAT4A TXNDC11 NOTCH2 RHOV ARPC5L OSBP2 NAGLU DOC2B SLC25A28 RNF17 RAI14 POLR1E SMOC1 OIT3 MGLL P4HB SLC35F3 TSC22D4 CCDC83 SELENOK SH3BP5 SYPL1 PSMA7 CAPN11 HDLBP WARS1 KCND2 ERO1A SLC10A4 PMM2 MAP7D1 SRP19 FNBP1 CNTRL UNC5B TEAD1 CDH11 TBX6 CCDC126 CDHR3 LSS PDE1B SIDT2 ZMAT3 ATP9A MRPL37 RASD1 AUTS2 SLC6A4 RPS6 RCN1 EDF1 PPP1R17 ANKRD29 SASH1 PRKAR1B SYF2 CERS6 KCNC1 FAM114A1 ANTKMT PSENEN TRPS1 SYTL2 UQCC5 EBNA1BP2 EXT2 COX14 RBM10 AIFM3 COPS5 TEF FIG4 BCHE EIF3H RPS6KA1 PRELID1 TAF10 TBL1XR1 HS3ST3A1 TSPAN15 SUB1 REEP2 ITPR1 SLC33A1 MRPL10 EEF2K RAP2A RPS6KC1 SLC26A5 RHOG PCNT UBAC1 SPRYD7 PPP1R16B ARHGAP35 RSPH14 HHLA2 NAT9 PRRC1 CLDN18 LCOR TUBB4B MYO3B B4GALT5 LGALS2 NSUN5 SRP72 EIF5 ANGPT1 MTCL3 VSIR CRMP1 CRLF1 EIF3D PRKG2 CHD2 RPS24 TMEM47 SARM1 ASXL3 ZPR1 GALR1 BAHCC1 RAB39A GYG2 SORBS1 TNNC1 MFSD11 USP2 RNF182 TMPRSS6 CHRNA9 ATP5F1B GFOD1 AUH PIGA CRISPLD2 NUBP1 MYOF RPS16 PCSK2 TRIB2 KCNIP4 HIPK2 GRIA3 ABCA5 ABR HMGCS1 RPL39L NOD1 TRAF6 TOX2 PRRT3 LYST FBN2 NT5E CD59 PPP1CC EXOSC2 B3GNT5 GNB1 EMILIN2 SIAH2 GALE HEYL USF3 MAP1LC3B MXD3 DNAJB2 MAMLD1 LMO1 CYSLTR1 CSMD2 PRDM8 ZBTB48 CRISPLD1 IL13RA2 POU2F1 ALPK1 VPS39 STARD5 ZFAND2A NOX4 BNC2 FN1 MYO19 RHCE ATF4 CDK5RAP2 MAFF HCN4 FCHSD2 CLVS2 CHODL RPS27A NEDD1 SLC34A2 PARP3 TSPAN7 RELN PITPNC1 ASCC1 MTHFD1 DCK CCDC69 KIAA1549 RGS3 RASSF5 CCPG1 COL4A1 HSPE1 VGLL3 CDYL ULK4 EGR3 MMP17 ROPN1L YIPF4 NR5A2 CCDC141 DNAJC8 APOOL LRR1 ENSA CEP112 EEF2 FMN1 USP54 SEC23B COLGALT1 ACVR2B BMERB1 STK10 PCBD1 CCDC77 RREB1 ASTN1 CNPPD1 KIF26B GRIK3 PCSK6 EYA2 LRRC59 OCA2 PITPNB TBXA2R SOX7 GPATCH2L SSBP2 SH2D1A DHRS7C NR4A2 ANKRD33B CENPF CACNG4 BLTP1 CCDC110 ABCD2 PNISR EPHA5 TMEM214 TPD52L2 TRMT6 GRB14 NPHP4 MT-CO1 RPL22 TSPAN1 OSBP IL18 PFN2 MAP1A MT-ND3 ARHGEF38 RAB11FIP2 DHFR SRGAP2 CHL1 SEC13 CSNK1G2 SLC7A11 CHST10 PSMB7 TESK2 RPSA2 GHITM SRD5A2 UBALD1 NDRG1 HOOK1 KCNJ16 OSTN GRM4 SERP1 SUSD6 FAIM NRK TMEM126A KLF6 MCFD2 PSMD14 MARCKS FBXL14 ITGAD CPNE7 SLC35A5 TPT1 POLL TRPM1 RPL34 DOCK4 RYR2 MLXIP MT-ATP6 NIBAN1 COLEC12 PEBP4 ROR2 PAK5 RPS28 KL TMPRSS4 CFAP74 BMF SLC45A4 CLK2 LYPD6B EXOC1 HRH2 TCF7 PNPLA7 GADD45A NPFFR2 BLVRA NCOA1 THOC2 SFT2D2 MSMO1 ARF4 ZNF770 NLGN1 LDLRAD4 BBX TMEM147 S100A10 EEF1A1 ABCA4 OLIG2 PAX4 TOMM5 UGT1A1 BTBD7 NME2 SLC7A5 YAP1 ADTRP NLGN4X PDCL TMEM37 RPL31 IRAG1 GALM RHOBTB2 GPLD1 PDE4DIP TAPT1 MIP GALNT6 KLF9 DERL3 PML HIVEP3 GHRL B3GNT4 MST1R MEX3A KIDINS220 MNAT1 SLC25A6 SFXN1 PSD2 PSMC3 DNAJC10 MGAT4B FANCC MXRA5 RASA1 PLA2R1 CRYZ MSH4 CTBP2 YWHAE DAP3 CAMKK1 MIXL1 PIGX NDRG4 PLD5 DLC1 CAMK1D RPS4Y1 NSDHL WDR12 C1QTNF1 ACAP3 NTMT2 DMBT1 DENND2D TDRD15 CALB2 MRPS15 ASB14 RSPRY1 AXIN2 NRP1 MRM3 ALDH1L2 PMM1 KLHL20 IGSF10 MAB21L2 PRRC2B ADRM1 CCDC90B WDR73 ALG12 SLC6A14 MT-ND2 SLC12A2 ZMYND8 DERL1 HELZ2 TMEM63B RPL18A TRIM59 NOXO1 RND3 VIPR2 AGL ANKRD22 COL4A6 NIPAL3 RNF208 POFUT4 LPAR4 FAM135A SRGAP3 FSCN1 IFT27 TK1 MAP1B FGFRL1 KHDRBS2 CCDC82 SNRPC COPZ1 PDIK1L MTDH SRSF5 KRT222 SCRG1 PEF1 ASB12 SLC71A1 MARCKSL1 RPS20 ACTN1 CIB2 KCNU1 CALML3 RBM26 TRIM3 LIPG STRIP2 RSPH3 SLC30A7 VANGL2 SH2D6 MYBPHL MOXD1 GNAZ PPIB RAG2 SRP14 TOB1 RNF138 SPTBN2 RNF44 AFAP1 RPL3 VASP LAMTOR2 SSR1 TP63 MT-ND4 REN TMEM39A OAT ZNF800 UAP1L1 MED29 SYNE2 EEF1A2 SREBF1 RFX6 TRA2A KMT2D VDR ASAH1 SCIN ETV1 SPRY1 TLE1 DUSP14 RPL4 CEBPZ PIWIL1 HECW1 RTKN2 NBEAL2 RPL37 LDB2 ZNF469 SNRPD2 PLCE1 TTC21B NOCT PLXNA2 FOXD3 EGFR GDF15 MVK RANBP3 KCTD21 IL1R1 ZFYVE9 SIX3 PSMC1 LRRC70 MFN1 TMED3 AGXT2 GRIA4 GNPNAT1 CALML4 CPN1 PPP2R2C CUL4A IGSF3 GAREM1 FTH1 SPIRE1 OBSCN PSMB1 PSMD6 A2ML1 IFT54 ZBTB42 ELAVL2 DUSP6 TCP1 NELL2 TRAPPC9 RPL30 FOXA1 ZHX2 SLC35B3 EIF2A POR YIPF1 PRTG STXBP6 SURF6 APC2 ERP29 SPTB SLC16A10 TSPAN10 JAG1 ZBTB14 MAP6 FSCN2 NAAA CYP2C18 MTSS2 C19orf44 CHAC1 CFD DNAI1 NUAK2 ADAMTS19 BAMBI CRK VPS9D1 SLC37A4 ILKAP NIPAL1 TGM6 COPE DLX2 DYRK1A EPCIP RAB11FIP5 COL8A2 PROSER2 SELENOT PSMD7 RESF1 ETFRF1 HBEGF RBM3 DEK SLC35E1 CYP51A1 SMC1B TGS1 MIA3 CFAP43 PLXND1 RPS14 SVOPL CXCL12 EIF4EBP1 ATP2A2 CCNA2 ESRP2 CHST13 RPS7 VCP MANSC1 SLC25A3 CYBB HMGCR RPEL1 RPL10A SLC16A12 DBI TRAPPC4 RPN2 TM7SF3 BCL10 POLH RIMBP2 LMTK1 COL5A1 CLEC5A CCDC186 BTN1A1 MYH15 PLEKHG4 SERGEF FRMD7 FREM2 COMMD2 ANO1 PTS SYT11 RPL7 NSA2 KHDC4 LARP1B FBLN2 DDX31 ALDOC ATP6V1D PLXNC1 B9D1 SPCS2 EIF2S3 CNTN2 PDIA3 VAV2 MAN1C1 SLC66A3 ARHGAP40 DPYD GPR160 CDC25A SF3A2 HESX1 AJAP1 GDA DHCR7 KCTD8 KDM4C NACA SMYD1 NOP53 KIAA1217 SUPT3H NHSL1 HRH3 SEC62 ASB5 SLC4A3 BCL2L15 STAR SCPEP1 CCNL2 ANK2 NR2C1 GLO1 ALCAM RASGEF1B CRLF3 POMT1 NXPE3 UFM1 INPP5J RPS15 SLC25A19 ZAR1 DDOST UPF3B SQSTM1 MRPL49 NCAPG2 DECR1 KRT14 KCNS3 GAD1 ANTXR2 BIRC2 SLC16A7 GXYLT2 PRSS12 FAM168B SLC8A2 DUSP22 MICOS10 WEE2 PLXNB2 SPTSSB CANX ZSWIM5 LPAR2 MFGE8 CLK1 AOX1 NEK9 ZBTB44 INF2 GMPPB RPS8 SLC7A10 FGF13 ANKRD61 NRCAM CHRD ZFC3H1 NEFM PARPBP LHX4 KARS1 ATF3 RAB24 CALR GRK7 TAFA2 DDRGK1 NUDT1 NBL1 CTTN KMT5A RBPMS THBS4 TTLL4 WDR25 B3GALNT1 FLNB RPL11 SAP30BP ATF6B TGFBI CD82 NSL1 RACGAP1 ZFYVE21 FEZF2 HTR2C RIPOR3 CFAP263 RPS3 SEC61A1 ID3 CUX1 SLCO4A1 MDFIC IDI2 SERTAD2 HARBI1 LIN28B PIN4 HSD17B7 RTCA SARAF MDGA2 TTF1 CILK1 SRSF11 KCNK5 RSRP1 DNAH12 SSR2 FABP7 RPN1 GNG10 ABCB5 ACTG1 PNPLA2 ATP5PD DCP1A NEUROD4 MKRN2 DOCK2 SLC22A7 RASL10B WDR81 MRPL40 NPPC ECE2 RAPGEF3 CA9 ST6GAL1 BFSP2 AQP7 RPL13 SMAD3 SPPL2C FHDC1 LHFPL3 HDAC7 ZFP36L1 STK31 ZAR1L SPOPL PLPP3 RHOC RBBP6 KCNG1 NUCB2 CRIM1 UQCRC2 PAK1 PTPRU NDOR1 FAM177A1 RNLS SMAD5 F10 GJB2 KIRREL1 RPGR FAM219A PI16 PANX1 CLTA DDX5 UNC13B THAP5 CMTM8 SURF4 RACK1 LYSMD4 DNAH10 KRR1 ILK KCNK13 TCF7L2 DMBX1 AHSA1 CDH7 SH3GLB1 NCAM2 RRBP1 SALL4 ASNS LRRC4C ATP11C CYP2D6 DNAJC24 PSAT1 HOOK3 LRP11 CCDC71L LATS1 LURAP1L NFKBIA NCOR2 ECEL1 EFHC1 MT-ND4L TPM3 PDIA4 SEL1L C1QTNF2 TDRD9 A2M FGF18 SPINT1 ITGA6 GART IGSF9B SEC11A HSF2BP AKAP5 KATNAL2 FAM163B MASP2 RPL26L1 UBA5 ZBTB32 MCOLN2 PDGFRB SCD DMRTB1 ELOC RAD54B MLLT10 PGPEP1L FLRT2 EPDR1 JUND MAN2A2 METTL21A SUDS3 TC2N MTHFD2 FZD8 DHCR24 TFRC PLK2 NDUFV1 MAPK9 GRPEL1 IMPA1 ABCC3 PARVB DNPEP WNT9A LAP3 ZNF618 LRRC28 TMEM259 GOSR2 TNS3 DDX55 SH3GLB2 COL3A1 THAP12 RPS26 PHACTR1 RPS15A GFPT1 AP4B1 TXN ADCY2 CXCL14 EGR1 PPDPF PCK2 UBA52 SMIM13 BAAT G3BP2 HPSE ERBB4 P2RX4 POLR3GL PIGBOS1 NECAB1 HERC1 TLE5 SMIM15 INAFM2 CSF2RA LRP1B TCHP TMED8 IKBKE PTHLH NTMT1 CBX4 GABRA1 MGAT5 PXK TMEM161B MTG1 IGFBP5 IKZF2 PAX6 ASIC1 TP53I11 TBC1D15 CFAP61 RPS13 DDHD2 DPY19L4 TMEM248 CDKN1B TRPV2 MVB12B MDH1B PEX14 DPYSL3 FGFR1 WLS GANC UBE2B SGCZ ONECUT1 MECP2 NDUFA13 CCNDBP1 HPCAL1 NAA30 TRRAP NUP42 ADGRL3 GPT2 TMEM132E CNTNAP1 ADAMTS6 PTCH2 SARDH FAM32A DAB1 HIVEP1 NADK NDUFAF5 KLHDC1 HELT MFAP3 ISYNA1 UBQLN1 KIRREL3 STMN2 EEF1D ZBTB7B SUPV3L1 DAPK1 LDHA EIF2D STT3A CAMKMT DPYSL4 CNTNAP2 GORAB CD247 CA6 PRPF38A GATC FDX1 IHO1 RAB4A RNF113B FILIP1 ACTC1 BBOX1 NOL4L SH3RF3 NCAN ZNF518B SPAG6 PMVK EEIG2 PIK3R3 RPL12 CHSY1 CCNG2 MAFG RPL6 ZSWIM6 MALRD1 NMRAL1 AKIRIN2 CWH43 PGLS BOLL AQP9 MICU3 SLIT3 COL24A1 PSMA1 PHTF2 SHISAL1 STK38L SLC2A1 AGAP1 TTC19 CLEC14A FAM114A2 RPL32 COL1A1 OGT TIMP2 OTX1 DNAJB9 HELZ COL4A4 PCBP4 SLC2A9 TSPO2 ZCCHC4 TBR1 DOK7 SNCAIP CLK4 TBXT HARS2 MPHOSPH10 ANGEL2 GDPD5 GMPR2 EPGN DCLRE1A PCDH15 KRT17 GMPPA TIMM13 SLC9A8 PEX2 BSG SNRNP27 HTR2B UNC119 SIPA1 SLCO5A1 USO1 MYLK NFE2L1 PTPN9 RSPO2 RIMS4 FAM204A MT-ND5 FOXG1 JAG2 ZC2HC1C ADGRG6 RPL23A ANKRA2 PHGDH PLPP2 RAB6A EDA BEND5 LFNG TM4SF19 CHEK2 TBL2 CFAP44 EIF3K LRRC31 FKBP7 PEAK1 BCR FADS2 PTBP2 GAS7 PLCG1 ANP32A TBC1D5 IL5RA COCH ADGRA3 LCP1 TVP23B DCAF5 DNAAF11 CAP1 UNC80 NANOS3 CIT TIMP3 RPL7A CSPG4 CCNE2 RAB5B RPS12 CENATAC TSNAXIP1 DDR2 ELMOD1 CHIC1 SGTA HERPUD1 SLC48A1 SLC9A2 HYOU1 CMTM3 HK2 NFKBIE VOPP1 MYOD1 PBX1 COX4I1 ACSBG2 POU4F2 AFTPH HOMER2 FAM168A P4HA2 LARGE2 GRHL1 ELK3 ADRA1D FARP1 SOX21 RNF150 TCF20 SLC25A5 TBX1 ANKRD31 NEBL MOS ASB6 MAD2L1BP GRIK1 SMARCD3 GBX2 USP14 MT-CO2 WDR76 ALDH18A1 DENND2B RPL36A MEIS2 PAK2 TG RPS10 BCL2L10 BCL6 UAP1 NETO2 DACT2 GRIK2 SYK XPOT UQCRQ DNAAF9 TSNAX G6PC2 PLIN4 NRXN1 NSFL1C PTPRO ADAMTS7 FCN3 FAM117A NEXN EIF3J PRCP CCDC107 KIFBP COLEC11 TMTC4 UGGT2 CACNA1B GJA1 CALCR DIS3L2 AMOT OSER1 FBN3 SRP54 LETM2 SRR LRRN1 MYT1L MAP7 FEZ1 C18orf32 RPS19BP1 ENDOG DTL CXCR4 MTMR8 RNF114 TMOD1 PLEKHG5 RFX3 ACSL6 GLTP CHCHD7 AACS TLR3 CCN1 SOX14 TBCC POLR1F KIF1A IP6K3 CASP1 SON GGT5 MCAT SMAD6 TTN LRATD1 TPPP3 NPM1 PCP4 PODXL MBP CD109 EOGT ROBO2 SGCG KDM4B PAPPA STARD4 FICD GATAD2B ERO1B CREBRF TRNAU1AP FOSL2 RGS8 BUD23 AMOTL1 TMEM258 ITGA4 SPRY4 DNAJC3 SYNC MYO1F ANXA2 IMMP2L ACSL4 KLC2 NFIB ENKD1 ROCK2 RBMXL3 SYNRG ZC3H4 SYP TENT5B FDPS ST6GALNAC3 ARHGDIG SPATA13 ULK2 SLC35E3 SNW1 CNPY3 NMD3 SGO2 IL17RD ALDH1A2 SEC11C EZH2 GRIN3A TPRG1L PTCH1 ITGA9 PXMP4 RPLP1 NPL SHF ZNF593 LRCH2 WSB1 ZFAND5 RGS4 RPS11 B2M DMAC2 SHCBP1 GPRIN2 FUCA1 SLC16A13 SAMD4A ACER3 POLE4 GOLGA1 YWHAQ SREBF2 HHIP BRD1 RPL27 SCN2A BTG1 NES
Column: mmc11.xlsx-Table_S10-Symbol

Paper: PMC13320278 (part 2 of 2)
